Paper: PMC10828232
Source: Rummagene, which extracts columns of genes from supplementary tables. Genes are given as human symbols even where the study used another organism, and not in the table's order.

Column: 11357_2023_916_MOESM2_ESM.xls-Significantly_upregulated_IDs-ID
Genes (161): KLHL41 GSDMD MMP1 NNMT EGR2 UBC LLGL2 SOCS3 MAPK11 PTPRN NCF2 SST CRYAB KCNK3 CRISPLD2 HMOX1 SLC6A12 CMTM7 LENG9 SNX10 PLEKHG4 CAPN12 ITGAX SAMD11 KRT75 COL8A2 TMEM54 SNAI1 CCR7 ELOVL7 HEYL FGF18 B3GNT8 CMC4 CCR1 AGPAT2 CPNE5 TRIB3 EID3 ARSI FAM131C RGS11 ALS2CL ANGPT2 MYRF GPRC5A XIRP1 AKR1B10 IL11 ABCG4 RARRES2 DES TRAF1 RGS10 APOBEC3B CEBPB SFN TLR6 TRPV2 TMEM151A RAB39A HSPA1A CIBAR2 COL6A3 PTGES LRRC32 CIITA TUBA4A NECTIN4 ADCY7 RIPPLY1 ATP8B3 SPSB1 CARD11 IGF2 IL1R1 HSPA1B LRRC8E DUSP1 GABRG1 ADAMTS1 DACT2 HTRA3 FOSB LAMB3 OSGIN1 CHI3L1 MMP7 CFAP90 ZFYVE28 ACOT11 RRAD VASN TSPAN1 NFAM1 C7orf57 SDC4 KCNN4 GCNT3 PRELP TNFRSF18 DSG2 SPOCD1 SLC43A3 AFP S100A3 PRPH ACP5 A4GALT TEAD4 RHBDF2 SRXN1 ATP6V0D2 IL4I1 PANX2 COL9A1 PKN3 SERPINA3 TSPAN10 DNAJA4 ACTBL2 AGXT GCKR SPINK1 APCDD1L DMBX1 RASSF7 CD40 AGT APOL1 ANGPTL4 ARL13A MRGPRF GPRC5C KIAA0319 IL15RA ARC P2RY6 CLDN4 FBLN2 PKD2L2 VGF SERPINF2 B3GNT7 SPAG4 DUSP13B DIO3 CMTM8 DEPP1 SHE F2RL2 GPX3 SNCG ADAM33 LGALS12 GBGT1 ADGRE5 FBXO2 ENTPD2 SULT1C2 APOD

Column: 11357_2023_916_MOESM2_ESM.xls-Significantly_upregulated_IDs-Gene_name
Genes (161): PLEKHG4 GPRC5A CCR7 CIBAR2 IL11 APOD RAB39A COL9A1 FBLN2 PKD2L2 GCNT3 AGXT CEBPB MMP7 PRELP S100A3 NECTIN4 SDC4 ATP8B3 TMEM54 ACOT11 FAM131C PKN3 AKR1B10 P2RY6 GSDMD CHI3L1 IL1R1 IL15RA C7orf57 IL4I1 ELOVL7 GPRC5C SPOCD1 FBXO2 NCF2 SERPINF2 ANGPT2 CRISPLD2 COL8A2 KIAA0319 CFAP90 ZFYVE28 SFN COL6A3 DSG2 SRXN1 TRIB3 ARC KCNK3 SLC43A3 RGS10 HTRA3 RRAD MMP1 TSPAN10 SST DEPP1 TRPV2 RIPPLY1 SNAI1 ATP6V0D2 SNX10 F2RL2 UBC XIRP1 GPX3 LGALS12 AGPAT2 DIO3 MYRF ITGAX FOSB ARL13A FGF18 TNFRSF18 KCNN4 DNAJA4 DACT2 HSPA1B TSPAN1 SLC6A12 ADAM33 HSPA1A MAPK11 HMOX1 GABRG1 ABCG4 PANX2 SHE DUSP1 CCR1 NNMT SPAG4 DES LRRC8E A4GALT CAPN12 LLGL2 VGF EGR2 SERPINA3 MRGPRF TEAD4 SNCG ARSI VASN TUBA4A RASSF7 IGF2 CIITA SOD2 CD40 CARD11 GCKR APOL1 SULT1C2 GBGT1 KRT75 SAMD11 LENG9 ANGPTL4 LRRC32 SOCS3 HEYL CMTM7 APOBEC3B B3GNT8 PRPH RHBDF2 SPSB1 OSGIN1 CMC4 CRYAB TLR6 ALS2CL ADAMTS1 PTGES CLDN4 B3GNT7 APCDD1L DMBX1 ADGRE5 CPNE5 CMTM8 ADCY7 TRAF1 PTPRN NFAM1 AFP TMEM151A RGS11 EID3 SPINK1 KLHL41 ENTPD2 ACP5 RARRES2 LAMB3 ACTBL2 AGT
